Source: Rummagene, which extracts columns of genes from supplementary tables. Genes are given as human symbols even where the study used another organism, and not in the table's order.

Genes (13): PRDM1, ICOS, BCL6, CD4, CXCR3, CXCR4, CCR7, CCR6, IL17A, CD27, CD19, CXCR5, CD38
Column: 41598_2020_77020_MOESM1_ESM.docx-0-Antibody
Caption: well as global cytokine secretion. Our data established significant augmentation of HCV-specific cytokines including IL-2**1**  Supplementary file 1

Paper: PMC7669852
